Gene lists read by software from the paper's tables and supplementary files (Rummagene). Names were converted to human gene symbols, whatever the organism studied; row order is not kept.

Genes (10): C2, C6, C4A, C9, C5, C12orf57, C7, SUPT20H, PLAC8, C3
Column: TBSD_0_1792344.nxml--3CL

Paper: PMC7441806
